Gene lists read by software from the paper's tables and supplementary files (Rummagene). Names were converted to human gene symbols, whatever the organism studied; row order is not kept.

Genes (16): ANXA5 CCND3 CDK8 CDKN1A GAPDH ICAM1 JUNB KDR MAP2K6 MAPK12 PDGFB PDGFRL PTGS2 TGFBR2 TNF TNFAIP1
Column: 1471-2407-6-159.nxml--Gene
Caption: a binomial distribution. The binomial probabilities of the above genes were 9.69E-130, 1.13E-110, and **4**  Probability of gene usage from the set of 70 genes due to random chanceKDRMAP2K6ICAM1ANXA5CDK8CDKN1AJUNBTGFBR2TNFTNFAIP1CCND3PDGFRLMAPK12GAPDHPTGS2PDGFB

Paper: PMC1550424
